Gene lists read by software from the paper's tables and supplementary files (Rummagene). Names were converted to human gene symbols, whatever the organism studied; row order is not kept.

Genes (32): ANO1 CDK1 SRSF1 CARM1 TRIM21 RPLP2 ASS1 POLE2 METTL16 SLC12A5 TEAD1 P4HA1 CYP1B1 TRIM6 CYBB METTL9 CEBPG CD276 TSPO NSUN2 TIMP1 LOXL3 TMEM147 CST1 CDH4 FOXA2 FOXQ1 ACAT2 ACSL1 TRIM26 USP8 PDIA4
Column: fphar-15-1416382.nxml-TABLE_1-Ferroptosis_suppressors

Paper: PMC11219589
